Gene lists read by software from the paper's tables and supplementary files (Rummagene). Names were converted to human gene symbols, whatever the organism studied; row order is not kept.

Genes (11): ABCC4, AKR1C1, AREG, BTC, EREG, HPGD, PGR, PLA2G4A, PTGES, PTGS2, SLCO2A1
Column: jc.2016-3153.sm1.docx-2-Genes; jc.2016-3153.sm1.docx-2-Accession_no

Paper: PMC5470773
